Paper: PMC9343810
Source: Rummagene, which extracts columns of genes from supplementary tables. Genes are given as human symbols even where the study used another organism, and not in the table's order.

Column: Table_1.xls-Gene_up-CD4__C4_C9
Caption: (62) was used to calculate activity scores of manually curated get sets (provided in **Table S**)  Sample information for scRNA-seq  Click here for additional data file
Genes (123): ABCE1 ADGRE5 AGO2 AIMP2 AMD1 ANXA1 ARFGAP3 ATP1B3 BCL2L11 BZW1 BZW2 C1QBP CCT2 CD109 CD44 CD83 CISD3 CKS2 CYCS DCTPP1 DCUN1D5 DDX5 DUSP5 EBNA1BP2 ECE1 EIF1AX EIF5 ENO1 ETF1 FDX1 FKBP4 FOXP1 FRMD4B GABPB1 GADD45G GPATCH4 GPR183 GRPEL1 GTPBP4 H3-3B HIF1A HILPDA HMGCS1 HNRNPAB HSPD1 ICAM1 ICOS ID2 IFNGR2 IFRD2 IL12RB2 IL2RB INSIG1 IRF4 ITK JARID2 JUNB KLF10 LDHA LMNA LTA LYAR MAT2A MFSD2A MRPL36 MRPL4 MRPS12 MRTO4 MTHFD2 MYADM NDFIP1 NFATC1 NIFK NKG7 NOP16 NOP56 NOP58 NUCLEOLIN NXT1 ODC1 OTUD4 PFKP PGAM1 PHF6 PHLDA2 PKM PLAGL2 POLR1C PPA1 PPIF PTP4A3 RAN RANBP1 RHOG RIOK1 SBDS SERBP1 SIAH2 SLC1A5 SLC27A2 SLC3A2 SLC43A3 SLC7A1 SMS SNX9 SPAG9 SRM SRSF2 SRSF7 STAT5A SYNGR2 TBX21 TNFAIP3 TNFRSF18 TNFRSF4 TNIP2 TOMM40 TPRG1 UFM1 USP12 VASP VSIR ZNF593

Column: Table_1.xls-Gene_up-CD8__C6_C8
Caption: (62) was used to calculate activity scores of manually curated get sets (provided in **Table S**)  Sample information for scRNA-seq  Click here for additional data file
Genes (32): ADAM19 AKR1A1 ALG2 CAMK2D CCL3 CCL3L1 CD160 CRTAM CSF1 DUSP6 EVI2A FLT1 GNA15 HAVCR2 HEG1 IL23A LIF NCEH1 PLPP1 PTGS2 SATB1 SLC29A1 SLC35E4 SLC4A7 SPRY1 STARD4 SYTL3 TGIF1 TIMP1 TRIB1 XIRP1 ZEB2

Column: Table_1.xls-Gene_up-Intersection
Caption: (62) was used to calculate activity scores of manually curated get sets (provided in **Table S**)  Sample information for scRNA-seq  Click here for additional data file
Genes (93): AREG BACH2 BATF BCL2A1 BCL2L1 BIRC3 BTG2 CCL1 CCL4 CCL4L2 CCND2 CD200 CD40LG CD55 CD69 CD70 CD82 CDK6 CFLAR CREM CSF2 CSRNP1 DDX21 DUSP2 DUSP4 EGR2 ETS2 FABP5 FASLG FOS GADD45B GZMB HSP90AB1 HSPA5 HSPH1 IER3 IFNG IL13 IL2 IL21R IL2RA IL3 IL31 IL4 KDM5B KDM6B MAP2K3 MAP3K8 MYC NAMPT NFKBIA NFKBID NINJ1 NOLC1 NR4A1 NR4A2 NR4A3 PHLDA1 PIM3 PLK3 PRDX1 PRNP RAB11FIP1 REL RGCC RGS16 RILPL2 RNF19A SDC4 SDCBP SEMA7A SERPINB9 SFXN1 SH2D2A SLA SLAMF1 SLC7A5 SOCS1 SRGN TFRC TNF TNFRSF9 TNFSF14 TNFSF8 TOP1 TRAF1 TRAF4 WDR43 XCL1 XCL2 ZBED2 ZBTB32 ZFP36L1
